Paper: PMC10989088
Gene lists read by software from the paper's tables and supplementary files (Rummagene). Names were converted to human gene symbols, whatever the organism studied; row order is not kept.

Column: IMT2-3-e155-s001.xlsx-Table_S2-Unnamed_2
Genes (712): GJA1 PNN CLDN2 TEK HOMER1 PROK2 RAP1A ITGAE PLAUR TK1 RPN2 CD8A COL6A3 HSPB3 SYT1 NUMA1 TWIST1 AVL9 NUDCD1 TNFSF10 NSUN3 BCL2 SMURF2 CEACAM6 SCG2 DDX21 VIM TMPRSS4 GOLM1 RNF6 NTSR1 ABCG2 FSTL3 ZNF26 KRT17 KLF4 ENPP7 CRY2 CRY1 CTSH LRP1 ITGAV LIMK1 ZYX CDKN1B HSP90AA1 PEG10 IGF2BP1 ANTXR1 TP53BP1 MMP14 LTBP2 NHERF1 TWIST2 PIK3CD B3GALT4 CDC20 ALDH1A1 PRRX1 MIF BAX KDM4B GDF15 SPP1 KLK6 NDC80 MFHAS1 TFEB DUSP2 CDKN2A TCL1A STIP1 SH3GLB1 CDC25B JAM3 IGFBP3 ACP2 LGR5 BCHE VEGFA VDR PHB1 NEBL INPPL1 ARHGDIB XRCC6 FAS ADAMTS4 TFAP4 TRIM28 CHD9 CTSK KDM1A BPIFA1 DPP9 SDC2 S100A10 MSX1 YY1AP1 ESR2 TUBB3 UCP1 PITX1 STK31 PLD1 CNPY2 MBD4 EPHB6 ATG4B SPARC CBS SELENBP1 MMP2 DYRK2 STOML2 MAPK14 PARK7 AURKA BMP7 BACH1 SYPL1 PBRM1 RACGAP1 CMTM3 FOXD4 CMTM6 GINS4 PDGFRB FHL2 PRKAA1 RCN2 DEFB4A HOXA5 HLA-E POU5F1 KRT20 TRIM58 XPA RASSF6 TCEAL1 DOCK2 RBM3 AMIGO2 DEK MTHFR MPG IL10 PCNA UBA2 GSTA4 NT5E SIGLEC5 FLOT2 TUSC3 MEP1A HAVCR1 UBR5 KIF2C GCNT1 GSTP1 TNFRSF19 CHGA SQSTM1 EFNA1 EGFL7 SEPTIN9 MYD88 KIF4A BRIP1 CDH12 EMX2 TAB3 DUSP5 ANLN SATB2 CALD1 JAK3 ETV5 SPHK1 PCBP1 KRAS ING4 SIRT7 BEND5 KIF2A ABHD5 MIER3 CD79A SOX18 RAC1 DEFA6 JMJD4 IRX3 PSMB8 TP73 MYO5B CA9 PROCR B2M FBLN1 KRT7 EPAS1 FUT8 RIPK3 DPP4 CX3CL1 CPA4 RALBP1 C1GALT1 IGF1 LOXL2 LRG1 CASK CDC42 SDC1 EDN1 FUT9 ITGB4 RAD54B PPIB RPRD1B ASPN BAP1 CST4 MACC1 MAGED4 FOXD1 TF GATA2 KPNA2 PLCD1 ANG MPZL1 TBL1XR1 NEK2 ARID3A PLOD3 TMEM236 LMTK3 COXFA4L2 SETD7 NUCLEOLIN RAD50 PBK RECK NEO1 NTN1 MAF1 DBNL ODC1 SOX2 MUS81 FN1 CD164 ATP11A NME1 STAG1 TACC3 SLIT2 S100P MMP13 IGFLR1 LGR4 CNRIP1 FABP1 AZIN2 EFEMP2 MTA2 LASP1 LIFR SLC34A2 BRINP1 MKNK1 FMNL2 LDHB MICB RPIA BRD7 PTN FOXC2 ELAVL1 ITGBL1 GOLPH3 ANXA1 VWF VPS37A USP39 LIMS1 RND3 KDR CPNE3 SAA1 EGFR STX2 CA2 SSH1 KCTD12 TP53 BOK YBX1 PXN ERBB3 RSF1 QKI CDX2 TAGLN PIK3CA RUNX3 DCP1A CTSD PFDN4 CD86 EIF5A2 FOXF1 LAMTOR5 SPAG9 TFF3 TFAM INHBA TNNT2 TGM2 NDRG1 IGFBP2 SLC2A1 CCL2 PTTG1 CXCR4 RAB27A PRMT6 EPHB2 DDB2 SSTR2 FOXC1 MYO6 CST1 TULP3 EZH2 IDO1 NUCKS1 MT1G RAB3D AQP5 HIPK2 SLC25A31 TYMS POSTN BST2 S1PR1 TNC BRAF NOVA2 ZNF331 STRAP DIABLO OLFM1 TIMP1 SATB1 BTF3 PITX2 CTNNB1 SIRT1 STK33 LAPTM4B RAB1A ARG1 AREG FOXM1 S100A16 PUF60 REG4 PTPN1 VCAN NOS3 FAP QSOX1 SPINK1 RPH3AL IST1 KIF14 HPSE PLOD1 CCL15 CCBE1 EPHA2 CD55 LRRC8A NAT10 DACH1 STK4 HNF1A APOC1 SALL4 ITGB6 CENPH EIF3H SPDYA PLAGL2 XRCC2 TOP1 S100A4 AXL TNNC1 CD248 KLF14 VASP LMO1 GRK6 PDPN SETDB1 NOTCH3 PTPN11 RARRES2 ELF3 BSG RPS24 MMP9 NAMPT BECN1 TUBB4B CSF2 TRAP1 RPL19 ZW10 TGFB2 CXCL10 NTRK2 CLDN1 CRYAB NES TFPI2 KIF20B ATG5 GRN MKI67 NAP1L1 DEFB4B PTX3 NUDT1 MAGED1 KRT8 WEE1 DAND5 VSNL1 HK1 NOTCH1 WDR54 ZFX TYMP STAT3 CXCL1 HSF4 PPL CLDN3 SPDL1 EPHB3 PROM1 FABP5 ZEB1 PLK4 MSH2 CCNA2 MERTK MUC20 TERT GDF2 CLCA1 KDM3A ANXA2 SMAD4 ASB9 FSIP1 PIM3 HSF1 ANO1 SOX12 HTRA3 PLAC1 SMC4 CENPI PCDH10 TNS1 EHMT2 DEPTOR MUC12 SPTAN1 PLK1 HES6 LRP6 CCN2 PLK2 RASSF1 SFRP2 ATF3 NRIP1 RNF152 KRT80 ADAMTS12 DPYD PDCD1 SERPINB5 NODAL ICAM1 MDK TXN ILK AZGP1 HSPA4 ABCC4 TMSB4X IFITM1 SMAD7 CDH3 STMN1 CXCL9 CXCL5 ENG DMBT1 CD9 MLH1 MET IL33 HVCN1 MUC1 CCL5 ARHGAP25 HSPH1 RAB27B DHRS9 LGR6 SLC2A3 WRAP53 VASH1 PGF HDAC3 GOPC SELP KLK10 LAYN PTP4A3 CDH1 FGFRL1 CD274 PRPF31 ADAMTS5 DCLK1 AMFR PLGRKT FUCA1 PTGS2 ACVRL1 KBTBD11 PLSCR1 IL17RA CD44 CLU PTEN ACE TNFRSF11B DPEP1 CD24 ALPL FEN1 PODXL ZEB2 BAG1 EZR PLAU PPBP IGFBP7 AHR CDK4 LCN2 RPS6KA6 THBS2 AIM2 IRF1 RPS6KB2 AZIN1 PHF8 CPEB4 SRPK1 BRCA1 WIF1 PRDX6 IGF2BP3 PPP2CA STUB1 PROX1 CTNNA1 UQCRB TNFRSF10C RARB PSMD10 ALK PIK3R3 OLR1 CCDC88A PINX1 TDG BMAL1 NUCB2 PTMA CST2 CTSZ BCAP31 TNFRSF6B MME HMGB1 IMPDH2 CHAC2 AQP1 RAB3C DCC CTCF POFUT1 CCR4 GPNMB DVL1 ALCAM ADAM8 GADD45B MORC2 PTPRG IGF2 MTSS1 CYP51A1 FGFR1 TLR4 FFAR4 HOXB7 ERBB2 CYP27B1 BBC3 PBX3 ERCC1 RHBDD1 SEMA3D PPARG LDHA S100A14 TNFRSF1A MYC PDGFRA EPHA3 MMP7 MOK NNMT BCL2L1 ANXA9 FGR PLS3 COPS5 SLC16A4 LATS2 TKTL1 NOTCH4 TRIM24 LYPD3 CCL20 PSAT1 TRIP13 SERPINE1 CD276 TMEFF2 LGALS3 EDNRB MYBL2 MUC16 STAT1 STC2 AKAP12 STIM1 LOX AKIP1 XRCC1 PKM PTPN6 CSF1 STEAP1 ASCL2 BIRC5 SKP2 FGF21 CXCL12 TAGLN2 B3GNT6 CAPG DDX1 SYK NUDT21 HMGA2 CD82 IQGAP1 CXCL16 TBX2 PRDX2 MYH9 KRT18 NKX6-1 NEDD9 SPARCL1 TBX19 DIAPH3 BMI1 STARD13 DNAJB6 GPC1 HSPB1 NAV2 ARHGAP30 UHRF1 CD59

Column: IMT2-3-e155-s001.xlsx-3-Raw_data_for_Figure_3
Genes (154): SPINK1 EDNRB PLAU IGFBP2 PHB1 MYH9 POFUT1 DDB2 VEGFA PRMT6 SEMA3D DMBT1 SLC34A2 JAM3 VCAN ANXA1 KRAS TGFB1 CDH1 CD9 WFDC2 IRF1 GDF15 SPON2 SEPTIN9 ESM1 EIF3H NTRK2 QSOX1 NOTCH1 CA2 TYMS CDX2 ANTXR1 SOX18 PEG10 CDH12 TIMP1 STK33 VDR ODC1 STOML2 CHGA KNG1 DACH1 CPA4 CTNNB1 DPEP1 NUMA1 EDN1 TAGLN CLDN3 NDC80 SATB2 PTPRG DCP1A IGF1 ATG5 MKI67 NAMPT MIF CD55 PKM SPAG9 MPZL1 MMP7 MME BTF3 LGR5 PLOD3 PRL ERBB2 IGFBP3 HAVCR1 CRYAB LEP ANXA2 BAG1 HMGA2 CSF1 PROM1 PZP CSF2 AZGP1 NT5E PDPN SALL4 LGR6 RPS24 KRT20 IQGAP1 TFF3 PPBP DCLK1 ORM2 PHF8 GOLM1 CD44 PLS3 CCN1 PSMD10 TP53 STAG1 ITGB4 CTCF DVL1 MMP2 ALDH1A1 PLCD1 CELA1 RAB1A ETV5 SFRP2 CD248 ZW10 CDKN2A COPS5 CNRIP1 VIM DPP4 SLC2A1 HSP90AA1 CD86 RBP4 EFEMP2 CTSD POSTN SPARC RECK KARS1 STK10 NNMT MMP9 KAT8 NTN1 PTGS2 NHERF1 CPNE3 DNAAF4 CCNA2 IBSP XRCC1 CAPG SPART HSPH1 SSTR2 KRT8 CST2 AREG PAX1 BIRC5 STK4 CST4 ITGB6

Column: IMT2-3-e155-s001.xlsx-3-Unnamed_4
Genes (122): SPHK1 DEK PBX3 DCLK1 PCNA PLOD1 RPS6KB2 PRMT6 KPNA2 COL6A3 MTA2 CRY2 SLC16A4 CXCL1 STMN1 TGM2 GRN TDG TYMP FGFR1 PTGS2 TWIST1 IQGAP1 EPHA2 USP39 PPP2CA BIRC5 BTF3 ALDH1A1 RASSF1 S100P MKI67 VEGFA ABCG2 BAX CRY1 GSTP1 RPIA LIFR CD44 MYO6 SALL4 CDKN1B MME FOXM1 STOML2 DPYD STRAP IBSP PLK1 MKNK1 PKM SMC4 PTPN6 IL33 EHMT2 TP53 SPINK1 CXCR3 PSMD10 PARK7 KLF4 MLH1 KDM3A KDM1A TNFRSF6B PCBP1 EIF5A2 EGFR TBX2 NUCLEOLIN SRPK1 NEDD9 KDM4B NAT10 PIK3R3 UHRF1 KIF20B PTN PHF8 ITGAV AKAP12 S100A10 CDH12 PSAT1 NTRK2 TCEAL1 RAP1A ITGBL1 ZEB2 KCTD12 TYMS MYH9 CDC25B LGR4 STIM1 MTHFR PROM1 TERT VIM BCL2 LDHA TK1 BMAL1 PPL TNS1 CCN2 SLC34A2 ABCC4 CEACAM6 PODXL ODC1 PLK2 RALBP1 SKP2 SMAD4 ING4 DEPTOR KRAS MIF S100A16 RPS24

Column: IMT2-3-e155-s001.xlsx-3-Unnamed_8
Genes (642): NEO1 PROCR RASSF10 KLK5 SPHK1 BUD23 ATG5 RETREG1 PBX3 HES6 POSTN IGFBP2 CD59 ADAMTS4 PTX3 CNRIP1 SLIT2 AQP1 GRN DPYD RIPK3 VWF PXN CDK4 SH3GLB1 TNNT2 CSE1L MET BSG MMP9 TNFRSF1A TRIM24 IRX3 DYRK2 CD8A CST1 SELP TBL1XR1 STX2 MC1R NME1 CHAC2 PINX1 CCL18 DDX1 ANTXR1 CD163 CD276 FSTL3 ZG16 TXN STK10 CCBE1 DOCK2 WIF1 TERT NUCB2 FABP1 MICB IL10 RBM3 ACP2 BPIFA1 SEMA3D CACNA1G SOX12 PRKAA1 FUT9 TGFB2 HLA-E TRIM28 DIABLO CDH1 NUDT1 CRYAB RND3 PLGRKT VEGFC TGM2 LIMS1 MYO5B FBLN1 CXCL10 EGFL7 RPN2 PLOD3 RAD50 IDO1 CRY2 TRIP13 JAK3 PGF FAP MUC16 ERBB2 ICAM1 TP53BP1 SETDB1 TWIST2 SALL4 RAB27A RAB3C NEDD9 DUSP5 PIK3R3 VEGFD CDH3 ETV5 S1PR1 TP73 UBR5 HK1 TFPI2 OLR1 ENG CCL20 DMBT1 ACE GCNT1 STUB1 FOXC2 NAV2 MBD4 PODXL CASK VEGFA STAT1 BCL2 CHI3L1 KDM3A RIOX1 WEE1 RASSF1 EDN1 EPHB2 IGF2BP1 MEP1A IGFBP3 BECN1 PRPF31 CD24 NES FLOT2 HDAC3 RAB3D CDKN2A PPIB DHRS9 TNFRSF19 ARHGAP25 MUC20 STIP1 DAND5 THBS2 PRSS50 PTPN6 GOPC HNF1A VIM AZIN2 TKTL1 SIGLEC7 TAGLN2 RAC1 SYT1 PBK NEK2 LGR5 SLC2A1 RAD54B KCTD12 ELAVL1 TP53 NAMPT PTEN SPARCL1 UPK1A MAGED1 IFITM1 MME REG1A TNFSF10 ING4 S100A4 FSIP1 IST1 CX3CL1 S100A14 MTA2 STC2 TBXT POU5F1 ADAMTS5 PIK3CD CYP27B1 ZEB1 CCL15 SAA1 MMP21 MUC12 ESR2 PLSCR1 KPNA2 AURKA CLU PLK2 KLK6 PROM1 STK33 EMX2 PLAU B3GNT6 SPP1 INHBA S100P SATB1 CDC25B CPEB4 CCR4 CD274 JMJD4 DBNL DUSP2 LCN2 FOXC1 BCAP31 CDC42 CXCL9 CCDC88A MMP14 NAT10 RNF6 DCLK1 HOXB7 DACH1 CA9 PSMB8 CD82 MKI67 LDHB TAB3 STMN1 GAST IL33 GSTP1 CCR6 KIF2A MASP2 ASCL2 ADAMTS12 PTPN1 VASH1 KIF4A ITGB6 NNMT VASP GPC1 RIOX2 UCP1 BMAL1 EIF5A2 FOXM1 ASPN UBA2 AZIN1 CTSZ DEK COL6A3 KRT8 NOTCH3 EPHB3 CX3CR1 TNFRSF10C MPZL1 LIMK1 SQSTM1 PLCD1 ANG RPRD1B PPP2CA LGR4 CPA4 YY1AP1 CPNE3 HVCN1 SYK BRCA1 SMURF2 ERBB3 PRL TRAP1 CALD1 UQCRB COXFA4L2 GADD45B PITX1 SYPL1 PPARG IGF2BP3 GOLPH3 HAVCR1 KARS1 ELF3 ARHGDIB SATB2 CDC20 TUSC3 BST2 LRP1 PNN PDGFRB RARB BMP7 MAPK14 HIPK2 GRK6 SIGLEC5 EZH2 PPBP AXL TMEFF2 LMTK3 BAP1 EFNA1 MMP7 TNFRSF11B ILK FAS TGFB1 DPP4 CDX2 EGFR NUDCD1 DDB2 RAB27B SELENBP1 GATA2 TNC PTP4A3 SLC25A31 CXCL5 XPA TUBB4B NOTCH4 CXCL1 ANXA2 NSUN3 ANXA1 CXCL8 SEPTIN9 SIRT7 CTSH KRT7 ALCAM ITGBL1 PLAGL2 ALDH1A1 STOML2 BIRC5 MKNK1 RPS6KA6 HSF4 HOXA5 YBX1 CD79A PCNA CST2 SKP2 S100A10 REG4 NODAL SPINK1 EPAS1 DNAJB6 MYC FOXD1 BRAF FGR PRRX1 FN1 CMTM6 LGALS3 KLF4 PTMA PRDX2 SSH1 FUT8 HSPH1 NOS3 MACC1 NUDT21 ALK PROX1 MERTK SPTAN1 MMP26 ACVRL1 CYP51A1 DEPTOR PTTG1 CXCR3 LIFR PROK2 CTSD DPP9 CLDN2 MTHFR LRG1 ANLN EZR CA4 GINS4 TFAM NOTCH1 TLR4 NRIP1 PROK1 PTN PRUNE1 PITX2 SLC2A3 KDR CXCR4 RPL19 IGFBP7 RNF152 MAGED4 OLFM1 NT5E RECK KRT18 KRT20 CDKN1B CLEC4C TMPRSS4 KRT80 KRT17 DVL1 DIAPH3 ZYX DCC DDX21 RAB1A TOP1 SERPINB5 CLCA1 MT1G PLK4 FEN1 STEAP1 AKIP1 TFAP4 TWIST1 TULP3 XRCC6 PSAT1 WRAP53 KLF14 TNNC1 TBX2 PTPN11 KIF2C DEFB4B XRCC2 MDK CTNNB1 AREG SERPINE1 ERCC1 MAF1 FGFRL1 LAYN CRY1 RACGAP1 ACP5 BBC3 BCHE LAPTM4B S100A16 CIP2A LOXL2 LRRC8A HPSE VSNL1 FHL2 SDC1 H2AX DEFA6 TMSB4X CCN1 CXCL16 BAG1 BOK PCDH10 SPARC BIRC7 TIMP1 CEACAM7 HSPB3 RALBP1 PSMD10 FABP5 HMGB1 NDC80 BRINP1 CAPG SLC16A4 TYMS LDHA IGF2 CEACAM6 CLDN3 LYPD3 BACH1 TUBB3 LEP MYD88 PDCD1 CETP AVL9 NKX6-1 RPIA TF MUS81 MMP13 AMFR CTNNA1 CENPH PLK1 ITGAE SCG2 FUCA1 CDH12 TFEB AQP5 PARK7 CD44 TAGLN RASSF6 SOX18 QKI NAP1L1 TBX19 VCAN IBSP TCL1A PFDN4 CCN2 MPG CD248 HSPA4 HSF1 DUOX2 ZEB2 PLAUR ANO1 LRP6 CCL2 PLS3 TCEAL1 PIM3 APOC1 LATS2 VPS37A ANXA9 EPHA2 CD9 TYMP TNS1 KBTBD11 TACC3 UMPS AMIGO2 ATF3 CEACAM1 PTGS2 BRD7 B2M CRP AIM2 NDRG1 MSH2 CENPI ARHGAP30 IQGAP1 CLDN1 CD164 KRAS HSPB1 RAI2 LGR6 MYBL2 AKAP12 DCP1A LAMTOR5 NEBL IL17RA ATP11A MTSS1 SIRT1 LASP1 CD55 RSF1 MMP2 SPDL1 IL2 RCN2 CHD9 ZW10 SMAD4 SMAD7 LOX STARD13 GJA1 SRPK1 INPPL1 GDF15 BRIP1 BAX BCL2L1 IMPDH2 PHF8 GALNT12 BMI1 PIK3CA LTBP2 PBRM1 PPARGC1A SDC2 EPHB6 PLD1 PLOD1 STAT3 PDGFRA ALPL CXCL12 ZFX DEFB4A ARID3A EGF SPDYA GDF2

Column: IMT2-3-e155-s001.xlsx-4A-Raw_data_for_Figure_4A
Genes (785): ILK DAND5 EZR LRP6 TP53BP1 PLAUR FOXC2 NOTCH4 RNF6 C1GALT1 CDKN2A ZNF677 SETDB1 PLK1 LAYN CRY2 SPARC RND3 SLC68A1 PLCD1 MUC16 TRIM31 MYBL2 TRIM58 PROM1 VIM TFF3 CDKN1B IBSP SEMA3D ACE CXCL9 RIPK3 ALDH1A1 TGFB2 AKIP1 ATG5 CCNA2 BACH1 CETP NTSR1 COPS5 TAGLN2 TRAP1 HSPA4 IGF2BP1 TLR4 DCLK1 STX2 BCL2 CPNE3 PRRX1 XRCC6 FMNL2 KRT20 SYT1 ARHGDIB S100A4 NAMPT IGFBP2 ITGAE NUDT21 LCN2 GDF15 ASB9 CD44 INPPL1 TMEFF2 BAP1 PDGFRB STK33 RARRES2 EDN1 VCAN MKNK1 CXCL16 SYK CCBE1 BMP7 MERTK BSG IL10 HVCN1 STIP1 EMX2 NNMT PDPN HSF4 KARS1 ANTXR1 FGR VWF PTEN ELF3 PDGFRA ZNF331 RETREG1 PAX1 RPIA FGF21 STUB1 ATF3 HAVCR1 TEK PCNA GRN EFNA1 KLF4 KPNA2 PUF60 FSTL3 AQP1 RSF1 SIGLEC7 LOXL2 TCL1A NUDT1 PLSCR1 NT5E RUNX3 YBX1 MACC1 TNFRSF6B HIPK2 IRF1 BIRC7 CCL18 TGM2 ICAM1 NAV2 CTSK HSPB3 WRAP53 FLOT2 EIF3H PRL SPAG9 ACP5 AZIN2 OLR1 STIM1 IGFBP3 CDC20 SLC25A31 TULP3 IGF1 SALL4 KRT7 AURKA SRPK1 AVL9 CD276 TKTL1 CHI3L1 ATG4B LDHA MPG TNFSF10 RACGAP1 EGFL7 PSAT1 CX3CL1 CNPY2 THBS2 PIK3R3 ITGBL1 DIABLO SLC2A3 MUC20 PCDH10 PRKAA1 ARHGAP30 CTSD TIMP1 DIAPH3 PLOD3 LGR4 PHB1 PZP KDM4B GINS4 BEND5 GSTA4 TMSB4X SH3GLB1 CCL20 VSNL1 IGFBP7 TUSC3 ATP11A YY1AP1 HSPB1 PROX1 FOXC1 RPL19 CRP ERBB3 SPTAN1 SELP SLC17A9 FGFR1 EFEMP2 KIF4A DDX21 CMTM3 MAGED4 PCDHGA7 NAT10 WFDC2 TYMS POFUT1 CDC25B S100A10 ITGB6 NUCLEOLIN DOCK2 CLCA1 HSF1 CYP51A1 DPEP1 SATB2 PPL NKX6-1 PPIB TAGLN HSPH1 ERBB2 PITX2 TNFRSF11B MEP1A CTNNB1 NSUN3 EPHA3 GOPC GPNMB AIM2 NEO1 MIER3 PLGRKT SOX12 ANLN PXN MTHFR STOML2 PSMD10 KLK6 JAK3 PEG10 CX3CR1 LAMTOR5 PTMA PKM TP73 KIF20B SPARCL1 APOC1 AMIGO2 FABP1 CCN2 CELA1 CMTM6 BIRC5 MAPK14 CDH12 PLAU CEACAM7 DNAJB6 ACP2 RCN2 BCAP31 B3GNT6 BAX SATB1 IST1 NAP1L1 S100P ALCAM WIF1 MYO5B DBNL S1PR1 FN1 KLF14 ADAMTS4 SERPINB5 LMTK3 TRIP13 NRIP1 RPRD1B ZEB1 SIRT1 CPA4 BRD7 STAG1 FAS S100A14 AKAP12 RAB27B QKI GRK6 SFRP2 WDR54 PRDX6 MSX1 DEFB4B CACNA1G TK1 KRT17 JMJD4 HPSE SPINK1 DVL1 PDCD1 CDC42 KIF2A HOMER1 CTSZ NOTCH1 AREG GATA2 MMP21 VASH1 LDHB BUD23 IGF2 TNFRSF19 TDG DHRS9 BRCA1 SSTR2 IGF2BP3 FHL2 ANO1 MT1G PITX1 SLC34A2 CEACAM1 TFAM B3GALT4 MIF LGALS3 ANXA2 ABHD5 CA9 EHMT2 NHERF1 SMAD4 RAB3D PUDP CXCR4 PRSS50 TNC NOVA2 CD86 PTPN1 ZFX BBC3 RAC1 MTA2 ABCC4 TACC3 UHRF1 CDK4 SPART PINX1 CEACAM6 ARID3A CLDN2 ENPP7 ING4 SDC1 FUT9 PHF8 CHAC2 LATS2 MYD88 CXCL1 STK4 MFHAS1 TRIM24 SPDL1 RAB27A TRIM28 ZYX STAT1 CTSH CD8A SLC16A4 LYPD3 AHR RIOX2 SLC2A1 ODC1 PLS3 TBX2 UMPS CTNNA1 MDK NDC80 NUDCD1 RASSF10 PSMB8 MMP7 EPHB6 TFAP4 FABP5 AZGP1 FUCA1 ARG1 TWIST1 SELENBP1 GGN STRAP KCTD12 HOXB7 CXCL8 LIMK1 IQGAP1 H2AX ALK PRUNE1 GADD45B LRRC8A AXL REG1A CST2 RHBDD1 PLOD1 NME1 CCR4 RPS6KB2 TUBB3 RPH3AL SMURF2 B2M TOP1 ITGAV CCN1 DPP9 POSTN DNAAF4 STC2 ADAMTS12 ENG DPP4 LRP1 PIK3CD UQCRB MUC1 FEN1 TP53 PRDX2 BRIP1 SMC4 KNG1 MMP9 LIMS1 BRAF CXCL12 BOK STMN1 WEE1 UBA2 SCG2 HLA-E DEFB4A SOX18 KDM3A MMP14 MICB CNRIP1 ANG HMGB1 OR7C1 TNNT2 PLD1 EIF5A2 DDX1 CST1 LIFR SSH1 TBXT BRINP1 XPA SIRT7 DUSP5 CD163 TBL1XR1 TBX19 CCL5 ACVRL1 LASP1 CD9 SERPINE1 TF CBS EGF CSE1L CAPG COXFA4L2 RAP1A UCP1 CASK AMFR XRCC1 KRAS SLIT2 ZG16 MYH9 JAM3 CCDC88A RAB1A LTBP2 PLK2 LGR6 TFPI2 DEPTOR H2AJ GOLPH3 CD59 EPHB2 FOXM1 CLEC4C KDM1A PPARG PTPN6 NEDD9 SOX2 ADAM8 HSP90AA1 DPYD TXN FAP TMPRSS4 PFDN4 RAB3C USP39 UBR5 GOLM1 CLDN3 HES6 ETV5 CALD1 TCEAL1 SMAD7 TAB3 BMI1 PBRM1 GCNT1 FOXD4 PTPN11 PTP4A3 HOXA5 PODXL PLAGL2 VDR MME COL6A3 AZIN1 PNN PIK3CA MYO6 CRYAB CD274 CLU RIOX1 KAT8 CDH1 ANXA1 NUCB2 ELAVL1 ABCG2 ASPN CD248 NEK2 EZH2 DCP1A BMAL1 NODAL PIM3 KDR BECN1 EGFR CCR6 REG4 TYMP FOXF1 GJA1 PCBP1 NUCKS1 PTPRG SETD7 LRG1 RNF152 SPHK1 CXCL10 VEGFA PLAC1 CA2 HINT2 DACH1 NTN1 ZW10 CST4 PPBP PRPF31 SIGLEC5 MKI67 BCHE BST2 XRCC2 TFEB ERCC1 GSTP1 ANXA9 TERT LAPTM4B CXCL5 STARD13 IL33 MAF1 PROK2 STK31 MLH1 KLK5 TNS1 KIF2C CD55 KBTBD11 S100A16 MORC2 PLK4 DCC VPS37A SKP2 CDX2 CCL2 FGFRL1 MPZL1 SDC2 GAST EPHB3 CHGA HTRA3 STAT3 DUOX2 FBLN1 CLDN1 IL2 FSIP1 LMO1 CENPI NOS3 DDB2 HMGA2 MET RASSF6 CYP27B1 RARB DEK DUSP2 FFAR4 NTMT2 NDRG1 NOTCH3 RAD54B LEP MTSS1 BCL2L1 CCL15 CIP2A TNFRSF10C CTCF AQP5 PROK1 STEAP1 AKAP4 EPHA2 HK1 CRY1 RBM3 DYRK2 TNFRSF1A MMP26 ITGB4 PROCR NEBL INHBA CD79A RPN2 TUBB4B MC1R CXCR3 BAG1 FOXD1 ADAMTS5 MYC ESR2 ZNF26 SYPL1 IDO1 FUT8 VWA2 MBD4 OLFM1 QSOX1 KRT18 TWIST2 PTX3 LGR5 RPS6KA6 CD24 NUMA1 BPIFA1 MASP2 RAD50 DMBT1 IL17RA PBX3 KRT8 ASCL2 RAI2 SQSTM1 CPEB4 RALBP1 ZEB2 SPP1 MUS81 RBP4 MMP13 PRMT6 HDAC3 PTTG1 MMP2 CENPH UPK1A IGFLR1 MSH2 ARHGAP25 GPC1 IRX3 NES MUC12 CDH3 RECK PBK RASSF1 KLK10 PARK7 SEPTIN9 MAGED1 IFITM1 EDNRB NTRK2 SPDYA TNNC1 CHD9 VASP EPAS1 CSF2 SPON2 CSF1 KIF14 CA4 CD164 IMPDH2 ORM2 DEFA6 SAA1 GDF2 TMEM236 RPS24 CD82 KRT80 LOX PPP2CA BTF3 MOK PGF VEGFD ALPL PTGS2 PTN POU5F1 HNF1A
